Paper: PMC9051155
Gene lists read by software from the paper's tables and supplementary files (Rummagene). Names were converted to human gene symbols, whatever the organism studied; row order is not kept.

Column: 41598_2022_Article_10391.nxml--Gene
Caption: at non-coding regions of the human genome, with predominant sites being introns (see Table **1**)  Genomic annotation of variantsNTF3BDNFCNTFRNGFRNGFR (P75)NTRK2NTRK3NTRK3-AS1NFG-AS1NTRK1
Genes (7): BDNF CNTFR NGFR NTF3 NTRK1 NTRK2 NTRK3
